Paper: PMC12903623
Gene lists read by software from the paper's tables and supplementary files (Rummagene). Names were converted to human gene symbols, whatever the organism studied; row order is not kept.

Column: 12967_2025_7630_MOESM14_ESM.xlsx-Table_S5-TCGA_LIHC
Genes (1387): S100A12, AKR1C4, NAMPT, UGT2B10, RFC4, SLC9A9, HPGD, CPB2, CPXM1, CDCA7, PKM, ACSL4, ADGRG6, SNRPE, C3orf85, RGS5, RPS12, FCGR3A, KAT2A, CD109, JCAD, AZGP1, SPARCL1, ILF2, RASD1, PZP, MT1E, CCDC34, RAB25, SPC25, MTHFD1, TNFRSF11B, GREM2, NGFR, GNAO1, MCC, ASPDH, DUSP5, CFHR3, TEDC2, MCAM, NAT1, SLC17A1, IGFALS, ACACB, UGT2A3, NPBWR1, SKA1, SAMD5, NCAPD2, MPPED1, UHRF1, CYP39A1, TTC13, S100A9, LRG1, PLIN1, CHAF1B, OAT, ACSM2A, ARHGEF39, ADK, ITPKA, MT2A, DGAT2, ADM2, TREM2, AGXT, CKS1B, RASGEF1B, AKR1B10, OR2I1, ALDH8A1, HJURP, LYZ, BDH1, KIF23, C1RL, EPHX2, SLC16A2, NEIL3, DBH, LDHD, SOWAHA, CHST4, PKMYT1, ABCC9, DBN1, TRIP13, JAG2, SLC1A1, THRSP, RBP7, LRRC14, RND1, SFRP5, TGFBR3, OLFML2A, TMEM132A, ANGPTL6, ABCA6, GPSM1, FETUB, SLC6A8, SLCO1B1, GRHPR, POU2AF3, FRMD4B, FYB2, CRP, FOLH1, RPS27, PHGDH, CDA, COLEC10, QDPR, DHTKD1, CBR4, ALDH2, MRAP2, SCRIB, IGF2BP1, PBK, HSF4, GBP7, GNE, ADH1A, MTMR11, FNIP2, SLC13A5, HGFAC, FTCD, HMGCS2, APOA1, MBL2, JCHAIN, EHD3, CRIP3, CP, TLR4, TROAP, UGT2B15, CTXND1, RBP1, TFPI2, LIPG, AFP, SORD, SFN, MLYCD, STEAP4, ALAS1, GGT5, ADAMTSL3, S100P, FABP4, BIRC5, TK1, CDCA2, CYP2C8, ADAM15, ECT2, EFNB3, FCGR2B, ITLN1, CENPW, APOA5, MTHFD2L, ANKS4B, REG3A, MYOM2, ECHDC3, FAM163B, ESR1, HRG, MT1M, VWF, MOGAT2, SF3B4, MAN1C1, ABCB4, CPN2, PLPPR2, SFRP4, PFKFB3, NADK2, SLC2A2, AGL, SEC24B, GPT, CPS1, FAM180A, TRIB1, ABCA8, GABRE, FAM229B, PODN, LEPR, CYBB, IYD, C8A, ACSM5, CGREF1, PLIN2, CD34, CAP2, IL18R1, LYPD2, ADRA1A, CD69, MLIP, ABCG8, EEF1A2, LRRC3, THBS4, FASN, CYP3A43, PODXL, ADAMTSL2, DAO, CD163, PRR18, PANK1, HAND2, MAT1A, NOCT, ZBTB21, CFI, ETNK2, NEK2, TMEM47, MASP1, WDR76, CCNF, CA2, SPP1, UCK2, DIO1, CLRN3, PRNP, ACTG2, IGSF3, KRT7, TAGLN2, BCAT2, PCK2, TTC9, SLC39A5, MT1A, ACOT2, NAAA, FEN1, ARG1, FXN, ERLIN1, CDC6, FERMT2, VPS72, AMDHD1, H2AZ1, MCM5, FAM149A, TMEM82, ACKR5, FLVCR1, CDCA5, NT5DC2, HSD17B13, ATF3, GOLGA8B, ARHGEF26, HOXA13, TINAG, PLSCR4, SDS, PXDC1, CYP7B1, CYP1A2, LPA, ST6GAL2, NCOR1, IGFBP1, SLC6A12, ASPN, LILRA5, KRT23, ENTPD8, FREM2, IL3RA, KLF10, MGLL, GPT2, CUX2, CETP, DIRAS3, GPD1, TM4SF20, TRAIP, SLC38A4, HKDC1, HMGB2, CABYR, MSI1, MESP2, PEMT, SLC10A1, CD5L, TENT5A, PRKAR2B, TACC3, DTYMK, LCAT, ANTXR2, DSN1, UPK3A, CENPF, AKAP12, NR0B2, PC, PKN3, DCXR, F3, CCT3, ACADS, ORM1, FBLN5, LAMA4, DEPDC1B, CTSO, ALPL, PBLD, OIT3, RHOB, TMSB10, PGC, PABPC1L, PLK3, ELFN1, FAM167B, EDIL3, PNPLA7, ABAT, UBE2S, SERPINB9, MME, LAPTM4B, TM6SF2, PTPRS, GDF2, BMPER, SCP2, SULT1C2, SLC52A2, CMBL, SP5, STC2, SLC17A3, ZCCHC24, BOP1, NAT9, CYBRD1, COX4I2, MSRA, CYP2C9, KLHL2, P2RY13, N4BP2L1, RPL8, NMB, MXD3, SKAP1, AADAT, DPYS, ABHD15, GLDC, HPD, THBD, ASF1B, PLVAP, FNDC5, SAA4, DSCC1, IL13RA2, MCM3, RASL11A, RGN, AMN, SCX, THBS1, PAMR1, CAPG, CCR1, LURAP1L, MT1X, EPB41L4B, DACH1, VTCN1, G6PD, MELK, IL33, CRHBP, MXRA5, CLDN10, TSPAN12, CAMK2B, ERRFI1, KIF4A, SCGB3A1, FABP5, PTP4A3, PLAC8, CDHR2, EMILIN1, KRTCAP3, SELP, FBP1, KIF11, SPTBN2, GADD45B, RRM2, CCL4, ELFN2, ANKRD65, SQLE, ADM, TGFA, CCNB2, C1S, ROBO1, NELFE, NHSL3, BCKDHB, THEM5, FAXDC2, CDC25C, TRPM8, SACK1D, EGR2, RCAN1, CA5A, DTNA, MMRN1, SEZ6L2, AOC1, C8B, CLTRN, KRT19, MUC6, RIPK4, HAO2, SLCO2B1, CSPG4, PSRC1, CFHR5, CDC7, ST3GAL6, ZFP1, C2CD4B, NCAPG, C1orf162, FAM110C, FOS, DDX39A, EGR3, CDC20, PCNA, PGM1, TTPA, MT1H, FAM111B, HHIP, TBX15, FGL1, CAD, DBT, TRIM16, SRD5A2, SLC4A4, GPHN, APCS, TARBP1, SERTAD1, FOSB, HBA2, SOWAHC, CPLX2, GPAA1, COL4A2, MPDZ, ENTPD5, CFHR4, SLC26A6, PEA15, SOCS3, DTL, RSPO3, SLC27A2, ACMSD, HOGA1, ID1, SELE, CNTFR, SLC22A1, SSX1, ADRA2C, MUC13, SLC51B, MRO, FOXS1, GBP1, MYRIP, KIF15, CXCL6, SPC24, DLC1, EDNRB, APOA4, ENPEP, LPIN2, SKA3, HBB, ADAMTS1, ADGRA3, TMEM150B, LYVE1, CD24, MMP9, ECM2, STAB2, CDKN2C, CHTF18, SOCS2, GADD45G, TTK, AURKA, MCM6, FGFR2, MCM2, CYP2C18, FCN3, ABHD2, CENPU, NTF3, NR4A3, DSG1, AURKB, ANKRD52, SLC28A1, IL27, DCN, C20orf204, BSG, OLFML3, EVA1A, CYP4A22, DMRTA1, PTGIS, G0S2, PLPP3, RMDN2, PEG10, NAT2, TBC1D16, ITGA9, ORM2, AGXT2, ALDH6A1, RASL12, EXO1, SLC22A11, ANGPTL1, VNN1, COX6A2, PPP1R3B, TIMD4, UPB1, ANGPTL3, PEX11G, SPSB2, NUGGC, ASPA, FXYD1, SCIMP, CITED2, RAD51, HMGCL, SMIM24, SNRPB, CYP17A1, CFTR, GABRD, SMIM14, ARSF, MPC1, PCCA, SPDL1, CD302, PROZ, CYP8B1, CLDN2, FAM151A, AR, UGT2B17, ALDH1L1, IFITM1, CES3, STEAP3, CENPM, MYBL2, NCAPH, AQP8, C1R, CDH19, PIPOX, GPC3, CLEC3B, SLC35D1, SULT1E1, GFRA1, RDH5, NR3C2, MT1G, KBTBD11, CTHRC1, BEX1, DPT, TKFC, SLC46A3, RDH16, COBLL1, MST1, NTN4, TTC36, OXT, ADCY1, SYTL5, SLC51A, SLC7A2, RNF157, CYP4F3, EPO, SLCO1B3, IGFBP3, PON1, KLKB1, ABCB11, MMP11, ETNPPL, BUB1, PON3, TAPT1, SEC14L4, SAA1, GPM6A, GLTPD2, LEF1, SPATC1L, PLEK2, MAGEA1, CRYBG1, LAMC1, TTC39A, SCNM1, GSPT2, H3C10, SPP2, HMGA1, GBP2, RBM24, IER2, DMD, NR2C2AP, TMEM25, SLC9B2, GNA14, EPHA2, CFD, SAA2, IL1RN, CISH, LUM, CCL2, RTL5, GJB2, CPN1, TAT, SLC27A5, AMOTL2, SOWAHB, LDLR, PINK1, CYP2A6, ASS1, ZG16, ATF5, ACSL1, CCDC25, ALDH1B1, GCKR, SUCNR1, REG1A, CDC37L1, UGT1A1, SERPINB8, MAMDC4, ANXA2, KYNU, C1orf35, PGLYRP2, ZNF517, ACLY, PVALB, BGN, HK3, TUSC1, LDLRAD1, ARHGAP10, HAAO, ZIC2, SRGN, SORT1, PSMD4, TMIGD3, PLG, ASPM, MMAA, CDCA8, GLOD5, ACSL5, PITPNM3, ACAA2, ID2, CBFA2T3, RECQL4, PRG4, CYP3A7, BUB1B, NPW, NDC80, GSTZ1, FOXO1, GNPNAT1, ACOX2, MKI67, NEU1, PSMB4, INHBC, NECAB3, GDA, RAD51AP1, CYP4A11, SHBG, SRPX, EFNA4, FDCSP, PAFAH1B3, NIPAL1, MTFR2, ADH1B, MS4A7, HGF, EFHD1, NPY1R, MCM7, ZNF219, CLEC4M, TLX1, TCIM, JUN, CSRNP1, CTNNA3, GINS1, C9, NRM, LECT2, HDAC11, CST1, BBOX1, PCLAF, CEP55, SERTM2, BMP5, KLF6, ADRA2B, CHST7, PSPH, PPM1K, SEC14L2, DTX1, PSAT1, SACK1H, DEPDC7, GRAMD1C, GHR, PDE7B, KHDC4, ALDH3A1, CYP2A7, CYP1A1, BASP1, ORC6, TRIM22, ZNF385B, KMT5C, CCNA2, TLR3, TRIM45, SLC39A14, P3H2, MEP1A, HPX, FMO4, OLFML2B, GTSE1, ZBTB12, CYP4F2, TUBE1, COX7B2, RACGAP1, LARP1B, NUF2, AGMAT, C11orf96, CD200, SLC45A3, G6PC1, NUDT1, TENT5C, SLAIN1, HAO1, TBXA2R, ACADL, CCDC196, CAT, SLC50A1, TREH, KIFC1, RAB11FIP4, FHL1, CCNE1, BHMT, SLC1A2, SPRYD4, PDK4, PLPBP, IL33R, XDH, ALKAL2, COL4A1, GNAZ, COL15A1, RNF125, CBX2, RIPOR3, RIDA, RUNDC3B, RAMP3, MS4A6A, DKK1, IRAK1, ISX, COCH, VIPR1, COLEC11, WDR72, ARHGAP11A, SGMS2, CYP2J2, SIGLEC9, TONSL, HEY2, IGFBP2, TKT, CSF1R, IVD, ATP11C, STAB1, NAT8, ANXA10, TOMM40L, ITGA6, CYP2C19, HSP90AB1, PCK1, C6, ATAD2, C12orf75, STMN1, SLC25A25, RNF144B, AQP3, HERC5, PDE2A, PYCR1, GCDH, NSUN6, UBE2C, CENPH, MARCO, KIF2C, ISLR, SLC25A18, EHHADH, DUSP1, HMMR, MTHFD1L, HPS5, NR1I3, EGR1, AFM, LILRB5, S100A8, FTL, HEPACAM, MASP2, RET, NDRG2, HABP2, SLCO4C1, PFKFB1, KIFC2, TMEM45A, ESM1, TCF19, MPZ, PALM3, TESC, MCM4, PYGB, HSPB1, ODAM, ETFDH, SULT1B1, CLDN15, LCN2, GLT1D1, GRAMD1A, ADH4, TRIM50, CD244, HOXD9, GLYATL1, MYC, DCUN1D3, COXFA4L2, ORC1, CYP26A1, ANLN, SIGLEC14, AKR1C3, MSTO1, CENPA, TACSTD2, LEAP2, KMO, RBP5, THY1, VSIG2, MAGEA6, PTH1R, RND3, CD14, FITM1, SERPINA4, TP53I3, KPNA2, PAIP2B, LHX2, AVPR1A, GASK1A, PRSS8, MT1F, C4BPA, PIK3C2G, SLC6A13, LRAT, AGTR1, JPT1, SNCG, CYS1, CES5A, CCL25, APLN, IRF8, APOC3, NKX3-1, PAPSS2, KCNJ8, LTBP4, FABP1, S100A10, SIGLEC1, WNT11, C1orf198, TMEM220, UGT1A9, HMOX1, GPAT3, CNGA1, HP, OTC, FGB, ETS2, ARRDC4, RNF152, DIPK2B, GLYAT, SEMA3F, ETV4, PTTG1, TFR2, ACSM3, AKR7A3, TRPV4, ZFP41, ABLIM3, CENPL, SERPINA7, C1QL1, CDT1, CXCL12, ACSM2B, HRCT1, FAM222A, SLC6A19, RTP3, B4GALNT1, RPLP1, CCN1, GINS2, IDNK, GBA1, DUSP6, SERPINA11, RPS21, SPART, SLC38A2, VSIG4, H4C8, BMP10, GSTM1, RETREG1, PDGFRA, FNDC4, DNALI1, HLF, FGL2, ARID3C, PCOLCE, MAN1A1, APOF, MMUT, SULT2A1, TLCD4, FMO3, ACADM, TMEM106C, MANF, IDO2, CRISPLD2, AQP9, TLCD1, NNMT, DMGDH, NFIL3, MPEG1, CCNB1, CXCL2, KLF4, ADRB2, TPX2, NPC1L1, ANO1, AVPI1, SLC7A8, HPR, ZNF692, CCDC71L, F12, CD4, RPS18, ATAD3C, UGT1A4, CCL20, ETFRF1, SLC17A2, NR4A1, ADRA1B, PTGS2, FOXM1, DKK4, ADGRG7, SMPD3, PDLIM5, KCND3, CKAP2L, MAPK8IP2, OGDHL, ART4, MFAP3L, E2F8, CLEC1B, DLGAP5, C21orf91, TSLP, KCNN2, LRRC1, TOP2A, LIFR, PALM2AKAP2, SORL1, NRG1, CD300A, GABRP, KHK, C8orf33, PHLDA1, SPATS2, MDK, EHMT2, C7, FCN2, UGT3A1, MCM10, FOXF1, CYP4F12, CNDP1, KLF9, CYP2B6, BICDL1, IQGAP3, ANG, CFL2, SC5D, DHRS1, ACADSB, GPLD1, PROS1, CPT2, ABHD6, MFAP4, PHPT1, LY6E, FAM13A, AOX1, SGK1, MTTP, PLXNC1, RCL1, AASS, CLIC1, IGF2BP2, SPATA18, UROC1, SHMT1, DNAJC12, TPM2, NOTCH3, PAGE4, ADAMTS13, SHCBP1, SLC22A12, ADH1C, CDO1, CDK1, SYT7, MAGEC2, FPR1, SPINK1, TNXB, CAVIN2, TMPRSS2, CHEK1, IGF1, PHYHD1, SLC41A2, CD1D, GCGR, DYNLT5, NSMCE2, IL2RB, SAC3D1, CCL16, CPED1, DNAJC25, DEPDC1, TFF2, CYP3A4, CCDC3, ATOH8, KLHL15, HSD11B1, MAD2L1, PTN, ACAA1, CASTOR2, UGT2B11, ADH6, HSD17B2, C14orf180, CLIC6, C1QTNF1, ASPG, TXN, PDZK1IP1, H1-2, MAP2K3, COL14A1, MYH4, JUNB, TPPP2, SLC25A47, UBE2T, MAGEA3, ACOT12, NT5E, PITX1, CCDC28B, TSPAN7, RANBP3L, VMO1, RAB3B, CCBE1, PRRG4, KIF20A, CDKN3, FLRT3, CCHCR1, MBNL2, RNASE4, NR4A2, BAIAP2L2, GATM, ACY3, ABCG2, SCAMP3, CXCL14, SVEP1, TDO2, SSR2, SGCA, DUSP9, EXOC3L4, CA12, SLC2A9, ENTREP3, CCL21, NR1I2, GSTA1, TIGD5, CPEB3, ENO3, PRODH2, GNG4, SLC22A10, CCL19, GLS2, SMG5, PPP1R1A, GPRIN1, ALDOB, SLC22A7, DBNDD1, CYP2E1, TEK, DNASE1L3, HSD17B6, GMNN, PLA2G2A, EPS8L3, CAMK2N2, NQO1, FAHD2A, SFRP1, SLITRK3, DHODH, GSTA2, DPYD, SCARA5, NEU4, GIPC2, TNFRSF4, AXL, CEP131, GLI4, PRAME, NXPH4, SIGLEC7, TMOD1, ENAH, AGMO, GYS2, PPARGC1A, MAFF, DUSP10, LIPC, HAL, TTR, RFX5, A2M, CTAG2, IL1RAP, KLF11, BDH2, ZWINT, SULT1A1, SARDH, KIF18B, EZH2, E2F1, BHLHE40, AKR1D1, GABARAPL1, SLC22A31, ACAT1, PRELP, SLC5A1, ARID3A, SERPINF2, MFSD2A, BCHE, LRCOL1, ALB, DCAF4L2, SOX12, APOL6, CDC45, H2AX, UGP2, PLAAT3, CTH, MRC1, LOXL2, KCNK17, JDP2, INMT, MYO1B, KDM8, AQP7, STK39, LTK, TRIM31, SLC19A3, SPRY2, SYT9, AKR1B15, PTPRD, HIGD1B, ABRACL, CYP4V2, BCO2, PLK1, SERPINE1, CSAG1, PYGO2, F9, CDCA3, RELN, F8, SERPINA10, RUSC1, CKS2, PRR11, ECM1, PDGFA, ZFP36, RBIS, IL1B, SLC16A4, TPD52L1, IGSF9, F11, EXPH5, RMI2, RPLP2, UGT2B7, CHAF1A, HMGN5, CCL23, HAMP, BKGD, KCNK5, SRD5A1, GCH1, GNMT, CDKN2A, HS3ST3B1

Column: 12967_2025_7630_MOESM14_ESM.xlsx-Table_S5-GSE14520
Genes (924): CDHR2, PNMA1, CDK4, COBLL1, QDPR, RAP2A, SLC16A2, HGFAC, ENO3, MGLL, RAD51AP1, ABLIM3, SELENBP1, LIPC, CENPF, EXPH5, BUB1B, APOF, CCT3, CRYBG1, TSC22D3, CYP3A4, CYP27A1, IL1RAP, SLC2A2, G0S2, F11, TFR2, TUBG1, SLC6A13, RCAN1, TENM1, KDELR3, LYZ, GNMT, C8A, LONP2, RGS5, CLIC1, ANGPTL4, SERPINC1, RFX5, ISG20L2, PLPPR1, SULT2A1, PINK1, CYP4F3, CAPG, CCL2, CAP2, MEP1A, APCS, GMNN, CLEC1B, AKR7A3, PNPLA3, DNMT1, MT1G, CDHR5, SF3B4, NR1I3, NAAA, CDO1, HSPB1, ATP6V1C1, PDGFRA, SEC14L2, ANXA2, SIGIRR, PCYOX1, LHX2, RRM1, SLC22A7, HDAC6, BGN, GOLT1B, PBK, ADRA1A, NR1I2, EHHADH, MGMT, ADH6, MAGI1, ANG, PCNA, CLGN, ACBD3, SLC38A6, CYP4F12, TFRC, ARMC1, ALAS1, SGCE, ADIRF, ALDH8A1, MSH2, ZBTB16, S100P, ALDH2, STMN1, GYG1, SORL1, NRAS, CD81, RRS1, DESI2, ATP1B3, MLYCD, WASHC5, KCNMA1, MAD2L1, ETFDH, MPDZ, STK39, SNRPD1, PEG10, CYFIP2, GBA3, ASS1, SRRM2, FAM13A, SLBP, CDKN3, GJA1, CAT, APOA1, CPSF6, G6PD, PTGIS, CETP, SULT1A2, HP, CDC37L1, DNAJC6, F12, LYVE1, F8, NEB, ABCC4, FABP5, PDGFA, TPX2, ST3GAL6, TMPO, SERPINE1, SPP2, AGTR1, TTC38, NDRG2, REG3A, ADAMTSL2, PPP1R1A, EPB41L4B, SYNE1, TP53BP2, C8orf33, LAMC1, SDS, SLC27A2, GRHPR, VNN2, COL6A1, TYMS, MS4A6A, CPN1, NOP56, OLFML3, CA2, MYO10, PRIM1, TXNRD1, SAA4, PSMD4, FOLR1, SFXN1, NUP133, EPCAM, NNMT, LPGAT1, C6, GSTM1, MRPL9, PLSCR4, CDK1, CENPU, IGFBP2, EIF4A1, SMARCA2, SLC46A3, TUBB2A, SOCS2, CXCL2, STIP1, SULT1A1, PHLDA1, EZH2, DBF4, C8B, MT1E, PCK2, DPT, DKK1, CKS2, NECAB3, ADAMTS1, FYN, POGK, OAT, TRIP13, CD163, SERPINA10, TTC13, NT5DC2, INTS8, ECM1, RAD21, RETREG1, ENG, NAT1, IGF2BP3, LPCAT1, FMO2, MTTP, IGFBP1, EDNRB, ABCB4, MXRA5, CCL20, STEAP3, NPC1L1, ITGA6, CTH, SUOX, HBB, MT2A, KMO, C9, NEK2, TUFT1, NTAQ1, PXMP2, AQP9, HAO2, SLCO1B1, RGN, RNF125, H2AZ1, FRMD4B, MAPK9, GNE, CUX2, SIRT5, KLF9, SULT1C2, LGALS3, LAPTM4B, ABCG5, C1QA, VBP1, EHD3, SFN, CKS1B, NUSAP1, CPD, HAAO, TMEM131L, CES2, MSRA, HBA2, UBAP2L, BIRC5, CD4, ECHS1, HPR, ACOX1, FAXDC2, RPS6KC1, TDO2, SLC37A4, G6PC1, PON1, HABP2, PCTP, SLC6A16, CA5A, TCEAL9, MMP9, ASL, SHMT1, LRRC1, KIF20A, COL4A1, IRAK1, NPY1R, PRG4, AR, AKR1C3, GABRE, RAB26, PDCD2, NCAPG, MST1, TMED3, AURKA, BBOX1, ZWINT, FANCI, SLC4A4, ITIH1, HAMP, ATF5, CDC7, MAN1C1, TRIM16, SNRPD2, SOX4, DEFB1, IGSF3, STAB2, VSIG4, HAGH, MT1M, DUSP9, ADAMTSL3, PRODH2, UBA2, MCM4, UTP25, COMT, CTSO, GCGR, TSKU, DTL, FEN1, TMEM47, SH3YL1, KCND3, VPS45, CAPN3, HRG, MRPL42, NME1, ZG16, C1RL, SRD5A2, ACAA1, SMAD6, ACACB, EFHD1, TARBP1, ACLY, PTTG1, ACADSB, GHR, PSPH, HSPA4, UTP18, TMEM38B, PCLAF, CPEB3, DCN, RAN, PON3, ASPA, CDKN2A, PER1, IGF1, FGFR2, AEBP1, KDM5B, ABHD6, CHST4, TPMT, ETNK2, MTHFD1, UCHL5, USP1, NPC1, TPGS2, TNS2, MAPRE1, BUB1, SUCO, UBE2S, DDX39A, RAB17, PTH1R, BAG2, TOP2A, F7, HOMER1, MYLK, FOXO1, PHLDA2, GABARAPL1, FAAH, MT1H, CYP1A1, MOSPD1, PDGFC, ALDH4A1, SNRPB, PKM, MDK, HMGCL, ACSM3, PAPSS2, RHEX, STAB1, SLC25A20, ABCA6, AASS, XPOT, CYP2J2, CCNE2, RND3, TUT7, C7, MAGEA6, CYP2C9, KNTC1, TBXA2R, HELLS, NDRG1, PSMD14, GSTZ1, AVPI1, TMPRSS6, PFDN4, GPT, POLE2, KPNA2, ALDH6A1, HAL, AGL, TKFC, IFITM1, CYP4F11, DNAJC9, ATF3, CSE1L, DHTKD1, IER2, PFKFB1, SPON2, ABHD2, FCGR2B, ECT2, ADH1B, TMEM45A, NUP205, AFM, GPC3, GPD1, DHODH, AOX1, KCNN2, KLKB1, KLHL2, SERPING1, MAGEA3, C1R, DLK1, MME, SEC24B, PUS7, ADGRA3, PIK3R1, CBR4, PEA15, ANGPTL3, MACROD1, PLAAT3, ASPN, PIPOX, SLC22A1, ACSM5, GOT2, LPA, CRYL1, VPS72, MCM2, CCL16, SLC17A3, TBCE, SLC27A5, SSX1, PBLD, PLPP3, GSDMB, CRHBP, VNN1, UBE2C, PAMR1, LMNA, F13B, STAM, ASPH, CRISPLD2, SRPX, KIF4A, BDH2, AZIN1, CSAD, ATAD2, CYP2A7, CYP26A1, N4BP2L1, SERPINA4, AKR1D1, SLC38A2, TOPBP1, DNAJC12, NR3C2, ABCG2, SPP1, CXCL14, COL2A1, DNASE1L3, SYBU, RHOB, SYNJ2, PLCB1, FOS, AQP3, HSD17B6, LIPG, FCN2, MARCO, UPB1, GPM6A, EPHX2, RBM3, P4HA2, PRMT3, RUNDC3B, INAVA, MAT1A, ACSL1, CYP39A1, MCM3, TTK, CYP2E1, MFAP3L, GRAMD1C, FANCC, HLTF, MCM5, TOX3, PEMT, FOSB, SLC6A12, DCAF11, BTG3, CBX1, FETUB, MARCKS, TTR, UCK2, ZFP36, STK17A, INTS7, PZP, GPLD1, HYAL1, RCL1, TM4SF1, SNRPE, SERPINB1, GSTM2, PRC1, SLC1A4, CYP3A5, TCIM, PLIN1, PTMS, ASPM, HGD, SLC10A1, CENPA, FTCD, PLAC8, FAM149A, DPYS, CYP2C19, SLC1A2, SUCLG2, FOXM1, SERPINI1, ACTL6A, OLA1, GMPS, VCAN, DIO1, CYP4A11, SAC3D1, SLCO1B3, SLC7A1, BHMT, CYP4F2, ST3GAL1, BCHE, CTSA, CYP3A43, GREM2, PRCC, MT1HL1, FAH, IGF2BP2, CYP2B6, VIL1, AFP, CCN1, IVD, HSP90AB1, TACC3, HAO1, HPGD, CYP2A6, LBR, ANK3, ETS2, MPZL1, PCSK6, F9, NR0B2, ADI1, KRT23, CYP1A2, XDH, ANXA10, FABP1, SLC39A8, UGT2B15, OGDHL, HLF, TPD52L1, H2AX, CIDEB, CCNA2, LUM, SLC28A1, ZGPAT, SLCO2B1, GCH1, DAO, ELOC, ANO1, FMO3, YWHAH, ACADVL, HEY1, PLVAP, VIPR1, IGFBP4, ABCC6, ACSL5, ALDOB, SRI, AGXT, CFHR4, SLC47A1, PIGV, CDC20, PLXNC1, HMGB2, LIME1, C1QTNF1, FCN3, ECM2, CCNB2, MCM6, ALAD, CD24, PCK1, RBM12, STARD5, GMFB, MELK, GADD45G, NUP37, ITGB3BP, BHMT2, ID2, KDM8, HJURP, ENAH, MT1F, ADNP, GLYAT, GSTA4, BOP1, SLC6A8, ADH1A, FMO4, AKR1C4, ECHDC3, PDK4, COL15A1, ILF2, MRC1, CFI, CDC14B, CYP2C18, NQO1, MBL2, MUC13, TAT, COL6A2, EGR1, HEATR1, RIDA, CLEC4M, MASP2, CPT2, OTC, ADK, E2F3, DLG5, GRB14, ADCY1, CD14, CYP2C8, CKAP4, LECT2, MMP12, PSME3, LY6E, ACAA2, TUBA1B, RORA, CDKN2C, CPN2, GCDH, NMRK1, C4BPA, IGFBP3, ENPEP, ZC3H13, PIGC, RRAGD, HAT1, HMGCS2, PAIP2B, KAZN, SMYD3, FBLN5, LYRM4, JPT1, CACYBP, PPARGC1A, AKR1B10, ALDH1L1, RFC3, COL4A2, MKI67, PCOLCE, TACSTD2, SORBS2, FDPS, CTBS, LCN2, SSR2, HMMR, ADGRG6, MMUT, ALDH5A1, FBP1, MT1X, ASGR1, NDC80, PODXL, GGT5, ADAM9, NR4A2, CFP, POLR2K, MRPL13, ENPP2, GADD45B, ABCA8, SLC17A2, S100A10, TUBA1C, NOL7, CDA, CSTB, TKT, FNDC4, BAAT, AZGP1, ENTPD5, ARG1, NEU1, SULT1E1, TMEM106C, GOLPH3L, SLC23A2, IGFALS, SPINK1, SATB1, GADD45A, ID1, PIR, DLGAP5, LCAT, MID1IP1, ACSL4, SMC4, SARDH, RRP15, GLS, CHRD, DTYMK, KIF2C, JCHAIN, CKAP2, PROC, COLEC11, GOLM1, TRIB1, ACBD4, ACADS, RDH16, SRD5A1, RFC4, ACADL, CYP3A7-CYP3A51P, SAE1, RACGAP1, SQLE, PRELP, KYNU, CCNB1, PSD3, GLS2, SLC25A15, NELFE, CCL21, CES3, SERPINA7, CPS1, EEF1E1, ECHDC2, ACOX2, NAT2, RBP1, TP53I3, GINS1, KLF2, SPSB3, ALDH1B1, EPRS1, NUP107, SLC1A1, GCKR, RRM2, ETNPPL, IRF8, ASNS, KCNJ8, CD1D, SLC38A4, BDH1, ITIH4, CXCL12, PHGDH, DUSP6, GYS2, BCKDHB, COCH, PLP2, PSMD10, ALDOA, DUSP1, LEPR, KHK, ABAT, GK, PRKDC, HSD17B2, FXYD1, COL5A2, SERPINF2, SKAP1, AUTS2, TRIM22, HGF, HPD, AGO2, CNIH4, SPATA6L, ADH1C, HPX, DCXR, PAFAH1B3, DMD, DUSP12, SORD, ANP32E, MPC1, ESR1, NOAZFP, ROBO1, SLC16A4, JUNB, PROZ, SHBG, HSD11B1, FAHD2A, SLC35D1, CCL19, UGT2B28, C1S, PGM1, PLG, DKC1, DAP3, DHRS1, PDZK1IP1, NUP155, ID4, FADS1, CD5L

Column: 12967_2025_7630_MOESM14_ESM.xlsx-Table_S5-GSE104580
Genes (352): UPB1, CDCA7, UBE2C, HK2, SLCO1B1, DAO, HPR, AQP1, PCK2, SRD5A2, WNK3, C6, ARG2, BCAT1, LARP6, F9, GABRA2, CXCL11, CA9, SPAG4, MMP1, BDH1, SERPINE1, CYP2C8, CDC50B, PDZK1IP1, SLAIN1, SLC2A3, CES2, MMP12, LIN28B, KISS1R, CA2, ADM, ASRGL1, IGF2BP3, ZIC2, PLBD1, APOL3, CYP1A2, SLC26A3, BCO2, AR, CD5L, IL32, PIPOX, CYP2C9, EGLN3, TAT, RDH16, TMEM100, PPM1H, GSTM3, ACSM2A, FAM110C, CLDN2, CENPE, NUF2, ARID3A, TRNP1, TSPAN8, F11, DUSP9, CPED1, DMGDH, GJB6, HGFAC, TINAG, SLC27A5, EXPH5, CYP2C18, TBC1D30, PFKFB1, EPO, ETNPPL, FOXQ1, ANGPTL3, CDH10, VIL1, VWF, GNMT, FMO1, CDHR5, ALDH3A1, PDGFD, HIC2, SLC2A2, KLKB1, CYP4F11, CYP26B1, RBP2, NR1I3, MAPK13, MYRIP, HSD17B6, BIRC5, NEK2, COXFA4L3, TPX2, ADH1C, C12orf75, LOX, MLF1, CNDP1, EPHA3, TSPAN13, RTP4, ADH4, KIF2C, HCAR3, OGN, SLC1A1, GAS2L3, SLC2A1, ENPP3, ADCY1, AQP9, OGDHL, PGLYRP2, TTK, FABP4, CDC20, TTC39A, HAO1, FAS, NUDT6, EPHX2, SLC10A1, RBP7, SORBS2, RUNDC3B, ADH1B, MYBL2, SLC6A1, IFI27, C4BPA, GULP1, ADH6, TRPM8, CXCL5, SULT1C2, AGR2, BCL2A1, LPCAT1, PEG10, AFP, DHRS2, FCAMR, HMGA2, DEPDC1, PKIA, GCNT3, DCXR, PKIB, BEX2, CA12, NTS, ARFGEF3, BTNL9, INAVA, SPATA18, CYP4F2, FKBP1B, TNFSF4, ZMAT1, PALMD, HS6ST2, AGXT, CTNND2, LRRC1, ALDH1L1, IFIT1, RGS1, CFHR3, PPP1R9A, PCK1, NCR3LG1, ABCA6, KANK4, SKAP1, HAO2, CENPF, SLC6A14, HOMER2, TYRO3, ADAMTSL3, FNDC5, SERPINC1, CYP4A11, FRAS1, LRP4, A1BG, HPD, TMEM150C, SLC25A47, COLEC12, QPCT, CTSO, STEAP2, ACSM5, ART4, MASP2, SPP2, TMEM204, C7, UGT2B15, MYEF2, CYP8B1, NDRG1, FMO3, PON3, ACSM2B, MEP1A, MOGAT2, RTP3, APOA5, SYT1, CCL21, ITIH4, PCOLCE2, IGFBP2, DDB2, GYS2, ADHFE1, DKK1, RGS2, RGN, DEPDC1B, PIGR, CYP3A4, SPP1, SIX1, CYP3A7-CYP3A51P, PSRC1, CTHRC1, ABCG2, EPS8L3, GAL3ST1, HPX, AKR7A3, RORC, ADIRF, RBP5, KCNJ8, IGSF1, F12, HSD11B1, SLC6A8, ZNF711, VNN2, EPCAM, SEC14L2, AASS, HJURP, KIF4A, TTPA, CCL20, ABCA8, PON1, MAP7D2, ERAP2, TIAM1, ADRA1A, LPAR3, SLC1A2, SLC17A4, CD24, CYYR1, TRIM71, UCHL1, CYP4X1, EREG, OTC, BUB1, LECT2, ETV1, IGF2BP2, CXCL8, FETUB, AFM, S100A8, FGGY, CYP2A7, BAMBI, TTC36, BHMT, SLC22A25, RFX6, TREM1, SPARCL1, FIGN, ANLN, LDHD, CLGN, CH25H, CYP7A1, ASNS, CFHR4, XDH, CFHR5, HERC6, S100A9, ZG16, ENO2, THRSP, ANO1, ANXA10, GPLD1, TFF1, ERP27, PPL, PAFAH1B3, SLC22A1, S100P, HJV, NRCAM, ABAT, SPHK1, RSAD2, TRIP13, NAGS, FMO4, POPDC3, HRG, SHCBP1, HTR2B, DPT, SPC25, EMCN, CDCA2, ADGRD1, ACOT12, SPINK1, CYP2A6, SLC22A7, GLYAT, AZGP1, CYP1A1, ZC3HAV1L, SLC2A5, GLS2, RUNX1T1, HILPDA, ADH1A, FAM149A, STEAP4, NAT2, DNASE1L3, CCL16, IRF6, RIDA, MMP9

Column: 12967_2025_7630_MOESM14_ESM.xlsx-Table_S5-GSE135631
Genes (1110): IER2, CES2, ACSL4, NEU4, MASP2, H3C11, ECHDC3, SNAP25, QDPR, DNAJC25, UGT2B15, TMED3, AR, C7, NPR3, CYP2A7, MAT1A, ABCC9, DDX39A, C3orf85, SALL4, HAO1, DNASE1L3, SPARC, CD302, ACOT12, ALB, SLC7A2, HPX, GLTPD2, MAGI2, ALDH1B1, SLC37A4, CXCL2, SLC25A18, CRHBP, DCN, CLTRN, C1QA, MARCO, PHGDH, SRD5A1, ABCG8, TTC36, PCK1, H2BC11, H2BC15, NHERF2, PLG, CA5A, APOC3, PLSCR4, RIPOR3, NTF3, GMNN, PGLYRP2, ACLY, EPB41L4A, RPLP0, THRSP, LOC102724971, HMGCL, EGR1, BMP5, ALAD, CPN2, TTR, GSTA1, ARG1, ITIH1, SNRPE, MCM3, EHD3, NEK2, XDH, ADIRF, GBP1, SORL1, MPZL1, SLC6A8, TROAP, CPED1, GRAMD1C, GZMK, LRRC1, HMMR, RPSA, PLCG2, IGSF3, FNDC3B, SLC26A6, FER1L6, PCSK1N, PLCB1, H3-3A, PLXNC1, HELLS, SLC41A2, CLIC1, HAO2, ADH1C, RNASE4, RPS5, CYP3A43, H2AC8, NR0B2, APOH, GNAO1, GLYAT, ABHD2, MOGAT1, BOK, KNTC1, AKR1C8, LOXL4, AURKB, RHEX, LDHD, ITIH4, ATAD2, JUNB, SLC3A1, PDZK1, UGT2B7, RCL1, TRNP1, PRKDC, C1R, NAAA, KIF23, SPATA18, CENPF, UBE2S, ADHFE1, ACADSB, ALPK3, GIPC2, CCNB2, H1-5, CYP1A1, TIMD4, GPT, CYP4V2, SGCE, ABCB11, RPS19, PKM, CDC45, H2AX, MANF, ALPL, ECHS1, NECAB3, CENPL, DHRS1, ENPEP, ZG16, ANTXR2, CTSO, CD5L, SYNE1, TFR2, MPC2, PTPN13, BEX2, DBH, SLC38A2, GDA, RFC4, TNFRSF12A, PHYHIPL, TBCE, LILRB5, MCM5, BGN, ADI1, RIC3, ACSM2A, SLC1A2, BCO2, CDCA7, DBT, H2AC11, GCHFR, GPD1, APOC4, SLC35D1, OGDHL, EPHA3, RSPO3, GINS1, TRIM71, PECR, PPP1R1A, DCXR, MKI67, DHRS4, DAO, HPD, IGFBP1, H4C11, MOGAT2, FGA, JDP2, KIF11, FOXM1, BOP1, CFI, ADAMTS13, C6, ETFDH, ANXA2, F8, COA6, NDC80, GCDH, HPR, TUBE1, BUB1B, CDH19, TP53BP2, SMIM32, CPB2, SLC25A47, INMT, PZP, LPA, BDH1, H2BC3, H2AC7, ZKSCAN3, LCN2, BMPER, CHRNA4, COLEC10, KIF14, PYCR1, DTL, CCNA2, CLEC3B, SLC17A3, DIO1, LTBP4, HHIP, COCH, SLC17A2, ITGA2, UGT2B10, MYCN, CYP4A11, MELK, RAP2A, ACADS, SLC27A2, HSD17B13, ENAH, TARBP1, GRHPR, MMP11, ADAMTSL3, KCNMA1, TUBB, PTGS2, CYP4A22, RDH16, GADD45B, CKAP2L, ABCB4, PLGLB1, HKDC1, H2BC12, UGT1A1, GNAZ, VXN, NRG1, DNAJC12, CNDP1, COL5A2, GNMT, MMUT, SYT9, MCM2, HRG, TMEM192, CYP2E1, AGXT2, PRODH2, HOGA1, H3C7, HAGH, PTH1R, EDNRB, C8B, MPDZ, UGT3A1, ANLN, PHYH, CYP39A1, TPPP2, MCM4, SLC51A, TREH, SPTBN2, ACOX1, ECM1, RAMP3, ZGPAT, ACADM, VSIG4, DLGAP5, GPAT3, MAN1C1, TRIM24, CFD, UXS1, WLS, UGT1A4, FOSB, SMIM14, CD69, PLP2, AGXT, SPC24, FHIT, NDST3, PTPRD, CYP4F11, SAT2, TMEM82, EZH2, MAD2L1, ENO3, CYP2D7, H3C3, DPYS, CABYR, FAM110C, CES3, SULT1E1, AKR7A3, CYFIP2, MASP1, SLC13A5, SHBG, GNE, RPS24, FAS, NPAS2, MGST1, IRF2BP2, H3C2, SORBS2, H2AC13, CDKN2A, RTP3, PEX11G, A2M, TRANK1, SLC1A1, CKS2, ACSM2B, ACSL5, VIPR1, NCAPG, FEN1, CLEC4G, H2AC12, HEPACAM, ITLN1, KIFC1, COL15A1, PON3, H2AC17, ATOH8, CIDEB, FABP5, CTNNA3, PPP1R3B, MT1H, CLYBL, TRIP13, SLC27A5, RIDA, PSMD4, SLC25A25, SDS, S100P, CD24, TAT, FOXP2, N4BP2L1, COLEC11, OTC, HSP90AB1, TSHR, IDNK, CCL14, CKAP4, KBTBD11, PIGR, RUNDC3B, IVD, IGF2BP1, NTN4, HADH, CMBL, HAMP, SERPINC1, ALDH6A1, CYP19A1, CYP4F12, H3C12, JPT1, GBA3, INHBC, BHMT2, REEP6, ASPDH, AURKA, RAD51AP1, CD4, PAMR1, ANGPTL4, SMC4, C1orf21, SPHK1, TRIM22, MS4A4E, SCP2, NUDT7, CHST4, TF, GDF2, ASL, HSD11B1, PTPRS, NAT1, DCAF11, ACOX2, LRAT, LY6E, RACGAP1, ACMSD, ABCA10, GPC3, ALDH1L1, ACACB, IGF1, SAA4, ADGRG7, NPY1R, DGAT2, UPK3A, HP, PFKFB1, FBP1, CLEC1B, ACSM3, NT5DC2, HBB, PXMP2, C1S, MAOB, ZNF83, ADGRA3, ST3GAL6, STAB2, MT1F, CYP4F2, F11, ST6GAL2, CD1D, CCL3, RPS27, H4C13, AOX1, CITED2, PRC1, NR3C2, PCK2, PRKAG2, AZGP1, MCM7, PIK3C2G, NUF2, SIPA1L2, CD163, H2BC13, CETP, PLEKHA6, PEMT, ACSL1, TMEM47, OLFML3, AKR7L, PDE11A, ANO1, PTP4A3, TMSB10, F2, TRIB1, RRM2, POU2AF3, RCAN1, GJB2, ZWINT, SKA1, CYP7B1, FHIP1A, CFHR4, ZFP1, CBS, SARDH, GYS2, GLDN, SAT1, RASGEF1B, ABCA8, SQLE, ESRP2, CCL5, ANGPTL3, CPS1, ALDOB, ABCA6, FLVCR1, PCOLCE, PNPO, ANG, H2BC5, KCND3, SLC10A1, DGCR6L, TTK, BDH2, INS-IGF2, LECT2, F13B, ETNPPL, ADH4, FBLIM1, CDCA2, IGFBP3, MMRN1, EBNA1BP2, MTHFD1L, CENPA, GSTZ1, RAP1GAP, RAB17, EXO1, CCL20, CFAP57, KIF2C, MCM6, RECQL4, C1QC, CDC14B, TMPRSS6, VIL1, GAS2, TPRG1, IYD, TM6SF2, PSPH, H3C14, PAPSS2, UGT1A9, MID1IP1, RBP5, SRD5A2, FXYD6, SLC51B, HSPB1, ERRFI1, NRXN3, IGF2BP2, IGF2BP3, TSKU, BBOX1, CAPG, ECT2, H4C14, TPD52L1, METRN, UGT1A3, APOA5, IFITM1, HBA1, CYP2C9, PLPP3, CLRN3, ASB13, LOX, CYP2C19, NGFR, PER1, EPS8L3, UQCC5, SFRP5, CLEC4M, PDE2A, PAFAH1B3, CENPW, CYP2J2, SPP2, FGB, SLC39A5, HBA2, AKR1C4, TKFC, ANGPTL6, PRAME, SNRPB, FAH, SLC23A2, ADAMTSL2, ABRACL, CYP4F3, SPON2, TDO2, UBD, AFM, ZIC4, CCL4, CA2, OAT, MS4A7, SLCO1B3, LIFR, KYNU, FBLN5, SUSD4, CPT2, ADRA1B, CCDC3, NMRK1, SMYD3, RBP4, SLC17A1, MRC1, SLC9A9, LIME1, PPM1K, IGFALS, GPM6A, H2AC16, DPF3, RBM3, PLAAT3, RANBP3L, CCNE2, AMBP, ATP11C, TLR3, C9, MYOM2, MTHFD1, RBL2, RPL36A, PAIP2B, CENPK, BAAT, E2F1, IGLL5, PGC, GCGR, PEA15, ANK3, LRCOL1, SSR2, MAGED4, AKR1B10, RPS18, FCN3, DMRTA1, C1QB, BLVRB, CAT, RND3, AKR1C3, SLC28A1, BCAM, AQP9, SCGB3A1, BCHE, DLG5, TSC22D3, GGT5, STEAP2, KRT23, TUBA1B, SCAMP3, STEAP4, DKK1, ABCA9, DUSP9, GAS2L3, FAM13A, SERPINA4, SHMT1, CYP2C8, CDCA5, MSTO1, UPP2, CDA, PANK1, FGG, MT1M, UGP2, ZC3H13, SEC14L2, SULT2A1, PPID, AMDHD1, BMP10, RBMS3, CYB5D2, SULT1A1, CDHR5, KCNJ8, COL2A1, SCN7A, FAM149A, MT1E, TYMS, DMKN, ATP13A4, CBR4, BCKDHB, PLGLB2, COL1A1, TP53I3, NME1, ANXA10, HGFAC, UBE2C, SRPX, FMO3, HAAO, KMO, RETREG1, KIF20A, CENPU, H3C10, IL27, CCDC152, EXPH5, NOL4, SLC22A10, CDK1, LYVE1, H3C1, ACAA2, DBN1, MDK, CLEC12A, CYP26A1, SKAP1, LOC102723407, CRYL1, ASPM, SLC47A1, CHML, GFRA1, SLCO1B1, DSG1, GREM2, ZFP36, H2AC14, G6PC1, EGR2, GLUD2, GPHN, FEZ1, AASS, ESR1, KDM8, ZNF726, DEPDC1B, ECM2, NUSAP1, TUBA1C, ESM1, ADH1B, TOMM40, SULT1A2, SPINK1, DUSP1, RAB26, KLRC4-KLRK1, H2AC19, CPD, AMACR, GSTA2, ACSM5, DNAH14, H2AC18, SATB1, AXL, TSLP, CNTN3, COX7B2, APOF, H2BC18, STIP1, ALDH5A1, FGL2, CCBE1, RNF152, MTTP, FGGY, HOXA10, CXCL14, MS4A6A, MAP4K4, CSRNP1, CDC37L1, PBK, SAMD5, PIPOX, LAMC1, PBLD, MT1X, GPT2, TOP2A, IFI44L, GLYATL1, SERPINH1, ACY3, CAP2, CCN1, B3GNT5, KCNK5, GRIN2B, PKHD1, CGREF1, PTTG1, KIF4A, SNX22, IRF8, STMN1, KCNN2, CCT3, SELENBP1, NAGS, TUBB2A, SLC22A1, TENM1, MFAP4, CD81, PLVAP, ABCG2, HGD, ADH1A, ARID3C, CEP55, ROBO1, SLC25A27, FUOM, PCOLCE2, SERPINF2, ADCY1, ID1, FAM180A, AGL, H4C4, SC5D, TCF19, SLCO2B1, CFAP68, C1QTNF1, HSD17B6, PIGV, THY1, FNDC4, SERPINA11, GLS2, CDC6, EPHX2, OXER1, EPPK1, TCIM, HLF, IL13RA2, LYPD1, DEPDC7, CP, ANKRD37, ACADL, NR1I3, PHYHD1, RPL17, DPT, NDRG2, LRRTM3, ACAD11, ITGA9, ALDH2, CLGN, LGSN, SLC46A3, TTPA, CDC20, IQGAP3, PINK1, NUDT6, PON1, UPB1, LCAT, CYP8B1, LRRK2, NOP56, H2AC4, PDLIM5, GHR, H2AC21, RPS10, HGF, F12, CDC25C, KRT7, OIT3, F9, CCNB1, SLC16A2, SLC4A4, ECHDC2, ACTG1, MFAP3L, ORM2, H2BC14, CCT5, TPX2, GOT2, PDK4, H3C13, GNG4, TMEM132A, SLC38A4, UBE2T, PROZ, CXCL12, FETUB, CTBS, CDKN3, KRTCAP3, FOS, CYP3A4, BUB1, MYBL2, ABAT, EHHADH, ACAA1, PLAC8, ABCG5, TOB1, OCIAD2, UROC1, CFP, TMEM220, H2BC21, APCS, HMGA1, SAMD11, KPNA2, GGT1, SAE1, TMEM25, KLKB1, PEG10, LAPTM4B, PALM3, PPP1R9A, SGO2, SOBP, STBD1, DYNLT5, FAHD2A, RGN, CTHRC1, GCH1, LEAP2, MBNL3, PLIN5, SERPING1, FREM2, NR1I2, KHK, FCGR2B, PON2, GABARAPL1, IL33, BHMT, SLC25A15, ZNF385B, ITGA6, CYP7A1, TIGD2, ACBD4, ALDH8A1, COL4A1, SLC6A13, TTLL4, JCHAIN, UCK2, SERF1B, CYP1A2, FCN2, TH, CD14, EIF5A2, MFSD2A, CYP2B6, CLDN10, PRG4, ARHGAP11A, COL4A2, ARID3A, TLCD4, SORD, HMGCS2, FANCI, ADH6, SUCLG2, MBL2, PSAT1, CDHR2, HJURP, PGM1, PROS1, LPGAT1, SOX4, H2BC17, LMNB1, DHODH, BST2, ADRA1A, C4BPA, RDH5, SIGIRR, DLG2, PAH, H4C1, IDO2, TRIM31, SLC6A12, CHEK1, MT1G, OR2I1, PTGR1, DEPDC1, CHD1L, IGFBP4, AADAT, AKR1D1, FCGR3A, CCT6A, ASS1, ACE2, GAMT, HINT2, PPIA, KIF18A, VPS72, UGT2B4, MME, MT2A, H4C9, CCDC196, FXYD1, CYP2A6, FNDC5, ETNK2, HAND2, OXT, CALHM6, PDGFRA, STEAP3, GCKR, C8A, SLC19A3, PNPLA7, NSD2, ILF2, BIRC5, SULT1C2, NNMT, ENTPD8, C1RL, RPL39L, FAAH, GADD45A, CES1, PALM2AKAP2, CYGB, NR4A1, PPARGC1A, CFHR3, H2AC15, DMGDH, GBP7, CCL19, RBM34, NAT2, MCC, CPEB3, CTH, MCAM, ASPG

Column: 12967_2025_7630_MOESM14_ESM.xlsx-Table_S8-DUSP9_Signature
Genes (50): FBXL2, PTGDS, CYBA, EPCAM, STMN3, LGALS2, SERPINH1, HACD1, FOXJ1, BEX1, PNMA5, GLB1, TKTL1, CRABP1, VCX, PGAM2, FSCN1, PRAME, NDN, GP2, TUBB2B, LEFTY1, PCSK1N, WFDC2, CKB, VCX3A, MT1F, KRT19, FXYD2, NICOL1, PODXL2, CLDN6, GAL3ST1, TNFRSF25, KHDC1L, PRR5, ARID3A, DUSP9, ACTL8, VCX2, HSPA6, PRSS23, FBLN1, MT1H, CREB5, DMKN, MYL9, TNNI3, FKBP10, PHLDA2
